Paper: PMC4404632
Gene lists read by software from the paper's tables and supplementary files (Rummagene). Names were converted to human gene symbols, whatever the organism studied; row order is not kept.

Column: 12864_2015_Article_1514.pdf-4-Locus
Genes (6): HLA-A, HLA-B, HLA-C, HLA-DPB1, HLA-DQB1, HLA-DRB1
